Gene lists read by software from the paper's tables and supplementary files (Rummagene). Names were converted to human gene symbols, whatever the organism studied; row order is not kept.

Genes (1809): A2M AAK1 ABCA2 ABCB1 ABCC1 ABCC4 ABCD2 ABHD2 ABI1 ABI2 ABR ABTB2 ABTB3 ACOT7 ACOT9 ACSL4 ACTN4 ACTR3C ACVR1 ACVR1B ACVR2A ACYP1 ADAM10 ADAM12 ADAM19 ADAM28 ADAM8 ADAMTS10 ADAMTS17 ADAMTS6 ADARB1 ADAT2 ADCY3 ADCY9 ADD1 ADGRE5 ADGRG1 ADGRG3 ADGRG5 ADK AFAP1 AFAP1L2 AFF3 AFG2A AFTPH AGAP1 AGAP3 AGFG1 AGO2 AGPAT4 AGPAT5 AGPS AGTPBP1 AHDC1 AHI1 AHNAK AHR AKAP11 AKAP5 AKNA AKT3 ALOX5AP ALPK1 AMMECR1 ANK3 ANKH ANKRD10 ANKRD12 ANKRD28 ANKRD36 ANKRD36B ANKRD36C ANLN ANP32B ANP32E ANTXR2 ANXA1 ANXA2 AOAH AP2A1 AP3M2 AP3S1 APBA2 APLP2 APMAP APOBEC3G APOLD1 ARAP2 ARFIP1 ARHGAP10 ARHGAP11A ARHGAP11B ARHGAP15 ARHGAP18 ARHGAP19 ARHGAP21 ARHGAP25 ARHGAP26 ARHGAP33 ARHGAP35 ARHGAP5 ARHGAP9 ARHGEF12 ARHGEF18 ARHGEF6 ARHGEF9 ARID4A ARID5B ARK2C ARL15 ARL3 ARL4C ARL6IP1 ARNT ARRB1 ARRDC5 ARSB ARSG ASAP1 ASF1B ASH1L ASPH ASPM ASXL1 ASXL2 ATAD2 ATAD5 ATF7IP ATF7IP2 ATL2 ATL3 ATM ATP10A ATP10D ATP13A3 ATP2B1 ATP6V0A1 ATP8A1 ATP8B4 ATRX ATXN1 ATXN7L1 AUH AURKB AUTS2 AZIN2 BABAM2 BACH1 BACH2 BARD1 BATF BAZ1A BAZ1B BAZ2B BCAR3 BCAS4 BCL11B BCL2 BCL2L1 BCL2L11 BDH1 BICD1 BICDL1 BIN2 BIRC3 BIVM BLM BLTP2 BMAL1 BMERB1 BMPR1A BMPR2 BNC2 BORA BRAT1 BRCA1 BRCA2 BRI3BP BRIP1 BSG BTG3 BTN3A1 BTN3A2 BUB1 BUB1B C12orf75 C1orf21 C21orf58 C2CD5 CABLES1 CADM1 CALM2 CALM3 CAMK1D CAMK4 CAPN2 CARD16 CARHSP1 CARMIL1 CASK CATSPERB CBFB CBL CBLB CBX5 CBX7 CC2D1A CCDC138 CCDC14 CCDC141 CCDC15 CCDC150 CCDC18 CCDC32 CCDC50 CCDC69 CCDC88C CCDC91 CCL4 CCL5 CCNA2 CCND2 CCND3 CCNF CCNG2 CCNH CCNJL CCP110 CCR6 CCSER2 CD101 CD109 CD2 CD200R1 CD226 CD244 CD247 CD28 CD300A CD38 CD3D CD3G CD4 CD44 CD48 CD5 CD58 CD6 CD69 CD7 CD80 CD82 CD83 CD84 CD8A CD8B CD99 CDC14A CDC23 CDC25A CDC25C CDC27 CDC42SE2 CDC45 CDC6 CDC7 CDCA2 CDCA5 CDCA8 CDHR3 CDIN1 CDK1 CDK14 CDK19 CDK5RAP2 CDK6 CDKAL1 CDKN2A CDR2 CDYL CDYL2 CEACAM1 CELF2 CEMIP2 CENPE CENPF CENPI CENPK CENPO CENPP CENPQ CENPU CEP120 CEP128 CEP131 CEP135 CEP152 CEP192 CEP295 CEP43 CEP55 CEP57L1 CEP78 CEP85 CEP85L CEP97 CERK CERS6 CFLAR CHAF1A CHD7 CHD9 CHEK1 CHEK2 CHKA CHN1 CHST11 CHST12 CHSY1 CHTF18 CHUK CIP2A CIT CKAP2 CKAP2L CKAP5 CKLF CLDND1 CLEC12A CLEC2B CLEC2D CLIP1 CLIP2 CLIP4 CLN6 CLNK CLSPN CLSTN3 CLYBL CMC1 CMIP CMKLR1 CMSS1 CMTM1 CMTM6 CMTM8 CNKSR2 CNNM2 CNOT10 CNOT2 CNOT6L CNST CNTLN CNTRL CNTROB COL7A1 COTL1 COX10 CPAP CPEB3 CPEB4 CPT1A CRACR2A CRADD CREB3L2 CREBZF CRIM1 CRTAM CRTC3 CRY1 CRYBG1 CSE1L CSF1 CSGALNACT1 CST7 CTBP2 CTDP1 CTLA4 CTNNA1 CTNNAL1 CTNNB1 CTPS1 CTSC CTSD CTTNBP2NL CUX1 CX3CR1 CXCR4 CYB5B CYP7B1 CYRIA CYRIB CYTH1 CYTH3 CYTH4 CYTIP DAB1 DAPK2 DAPP1 DARS2 DAZAP1 DBF4 DBF4B DCLRE1C DCP1B DDB2 DDHD1 DDX11 DDX39A DDX60 DEK DENND1B DENND3 DENND4A DEPDC1B DERA DESI2 DGCR8 DGKA DGKD DGKH DHFR DHRS3 DHRS7B DHX9 DIAPH3 DIP2B DIPK1A DISC1 DLG3 DLGAP1 DLGAP4 DLGAP5 DNA2 DNAJB6 DNAJC9 DNMT1 DNMT3A DOCK10 DOCK5 DOCK8 DOCK9 DOT1L DPF3 DPP4 DPY19L1 DPYSL2 DRAXIN DSCC1 DSE DSN1 DTHD1 DTL DTNB DTYMK DUSP16 DUSP2 DUSP4 DUT DYNC1I2 DYNC2H1 DZIP3 E2F2 E2F3 E2F7 E2F8 ECT2 EDARADD EDEM1 EEIG1 EEIG2 EFCAB11 EFHD2 EIF2AK2 EIF4G3 ELAPOR1 ELAPOR2 ELK3 ELMO1 ELOVL5 ELOVL6 EMB EML2 EML4 ENTPD1 EOMES EPAS1 EPB41 EPB41L2 EPB41L4A EPC2 EPDR1 EPHA4 EPHX2 EPSTI1 ERC1 ERGIC1 ERI1 ERMP1 ERN1 ESCO2 ESPL1 ESYT2 ETV1 ETV6 EXO1 EXOC4 EXOC6 EXOSC8 EXT1 EZH2 F5 FAAH2 FAF1 FAM107B FAM111A FAM111B FAM117A FAM117B FAM135A FAM13A FAM169A FAM184A FAM241A FAM3C FAM53B FANCA FANCB FANCC FANCD2 FANCI FANCL FANCM FANK1 FAR2 FARP2 FARS2 FAS FASLG FBXL5 FBXO34 FBXO5 FBXW8 FCGR3A FCMR FCRL3 FCRL6 FDPS FER FGD4 FGGY FGR FHIP2A FIRRM FKBP5 FLNA FLNB FLVCR2 FMN1 FMNL3 FNDC3A FNDC3B FNIP2 FOXJ3 FOXM1 FOXN3 FOXO1 FOXP1 FOXP3 FRMD4A FRMD4B FRMD6 FRY FTO FUS FUT8 FXYD5 FYN G2E3 GAB1 GAB3 GABARAPL1 GALM GALNT1 GALNT10 GALNT11 GALNT2 GALNT3 GAS7 GATA3 GBE1 GBP2 GBP4 GBP5 GCNT1 GDPD5 GEN1 GFI1 GFOD1 GFPT1 GGA2 GIMAP4 GIMAP5 GINS1 GK GK5 GLCCI1 GLIPR1 GLIPR2 GMDS GMNN GMPS GNA12 GNAQ GNG2 GNLY GNPTAB GOLGA8A GOLGA8B GOLIM4 GPD2 GPHN GPR155 GPR174 GPR183 GPRIN3 GPSM2 GRAMD1B GRAMD2B GRAP2 GRK3 GRK5 GRSF1 GSAP GSE1 GSTCD GTF2I GTPBP2 GTSE1 GUSB GZMA GZMB H2AZ2 H4C3 HACD1 HACD3 HACE1 HAPLN3 HAT1 HAUS2 HAUS5 HAUS6 HAUS8 HAVCR2 HCFC1 HDAC1 HDAC7 HDGF HDIP1 HECA HECTD2 HEG1 HELLS HELZ HERC1 HERC6 HHAT HIBCH HIP1 HIPK2 HIVEP1 HIVEP2 HIVEP3 HJURP HLA-DPB1 HLCS HLTF HMGB2 HMGN2 HMGXB4 HMMR HNRNPA2B1 HNRNPH1 HNRNPLL HP1BP3 HPCAL1 HPRT1 HS3ST3B1 HSDL2 HSH2D HYCC1 ICA1 ICOS ID2 IFI27L1 IFI44 IFI44L IFNAR2 IFT122 IGF1R IGF2R IGFBP7 IKBIP IKZF1 IKZF2 IKZF3 IKZF4 IL10RA IL12RB1 IL12RB2 IL15 IL15RA IL18R1 IL18RAP IL1R1 IL1R2 IL21R IL2RA IL2RB IL32 IL4R IL6R IL6ST IL7 IL7R IMMP1L IMMP2L INCENP INF2 INIP INPP1 INPP4A INPP4B INPP5A INPP5B INPP5D INPP5F INPPL1 INSYN2B INTS7 IPO5 IPO9 IQGAP2 IQGAP3 IQSEC1 IRAG2 IRAK2 IRF4 ITFG1 ITGA1 ITGA2 ITGA4 ITGA5 ITGA6 ITGAE ITGAL ITGAM ITGAX ITGB1 ITGB3BP ITK ITPK1 ITPKB ITPR1 IVNS1ABP JAK2 JAKMIP2 JAML JARID2 JAZF1 KAT2B KAT6A KAT6B KATNAL1 KATNBL1 KCNQ1 KCNQ5 KCTD9 KDM2B KDM5B KDM7A KHDC1 KIAA0040 KIAA0825 KIAA1328 KIAA1671 KIF11 KIF14 KIF15 KIF18A KIF18B KIF1B KIF20B KIF21A KIF22 KIF23 KIF24 KIF26B KIF2C KIF4A KIF5C KIFAP3 KIFC1 KLF3 KLF7 KLHDC4 KLHL2 KLHL22 KLHL23 KLHL5 KLHL6 KLRB1 KLRC1 KLRC2 KLRC3 KLRC4 KLRD1 KLRF1 KLRG1 KLRK1 KMT5A KNL1 KNTC1 KPNA2 KPNA3 KSR1 L2HGDH L3MBTL3 L3MBTL4 LAG3 LAPTM4B LASP1 LAT2 LAYN LBR LCORL LCP1 LCP2 LDB2 LDLRAD4 LEF1 LEPR LEPROTL1 LGR6 LIG1 LILRB1 LIMA1 LIMK1 LIMK2 LIMS1 LIN54 LIN9 LIPC LLGL2 LMBRD1 LMF2 LMNB1 LMNB2 LMO4 LMO7 LMTK2 LPCAT1 LPIN2 LPP LRFN2 LRIG1 LRMDA LRP8 LRR1 LRRC28 LRRC8B LRRC8C LRRC8D LTB LTBP3 LUZP1 LY75 LYAR LYN LYRM4 LYST MACF1 MACROH2A1 MAF MAGI1 MAGI3 MALT1 MAML2 MAML3 MAMLD1 MAN1A2 MAN1C1 MAN2A1 MAP3K1 MAP3K4 MAP3K5 MAP3K8 MAP4 MAP4K3 MAP4K4 MAPK1 MAPRE2 MARF1 MAST2 MAST4 MASTL MAT2A MATK MAZ MBOAT1 MBOAT2 MBP MCCC2 MCF2L2 MCM10 MCM3 MCM4 MCM5 MCM6 MCM7 MCM8 MCMBP MCOLN2 MCTP2 MCUB MDFIC MDM2 MECP2 MED14 MEF2A MELK METRNL METTL8 MFHAS1 MFSD6 MGAT4A MGAT5 MGLL MGME1 MICAL2 MICAL3 MICB MIS18BP1 MKI67 MLLT3 MLLT6 MMD MMS22L MNAT1 MND1 MOB1B MORC3 MOSMO MPHOSPH9 MPP7 MPZL3 MRC2 MRE11 MSH2 MSH5 MSH6 MSI2 MSN MSRA MTBP MTHFD1 MTHFD1L MTIF2 MTSS1 MUC4 MVB12B MX1 MXD3 MYBL1 MYBL2 MYO19 MYO1D MYO1E MYO1F MYO1G MYO3B MYO5A MYO7A MYO9B MYOM2 N4BP2 NAA50 NAALADL2 NAB1 NABP1 NAMPT NAP1L4 NASP NCALD NCAM1 NCAPD2 NCAPD3 NCAPG NCAPG2 NCAPH NCAPH2 NCK2 NCOA1 NCOA3 NCOR2 NCR1 NCS1 NDC1 NDC80 NDFIP1 NDFIP2 NDUFAF6 NEBL NECTIN3 NEDD1 NEDD9 NEIL3 NEK10 NEK7 NELFCD NELL2 NEMP1 NEO1 NETO2 NF1 NF2 NFAT5 NFATC1 NFATC2 NFATC2IP NFATC3 NFE2L2 NFE2L3 NFIA NFKB2 NHERF1 NHS NIBAN1 NIN NINJ2 NIPAL2 NKG7 NLRC3 NLRC5 NME7 NMRK1 NOL4L NONO NOP56 NOTCH1 NPEPPS NPRL3 NPTN NR3C1 NR3C2 NR4A2 NRIP1 NSD2 NSD3 NSF NSUN6 NUCB2 NUCKS1 NUDT21 NUF2 NUMB NUP107 NUP155 NUP160 NUP54 NUP58 NUSAP1 ODF2 ODF2L OIP5 ORC1 ORC6 OSBPL5 OSBPL8 OTUD5 OTUD7B OXCT1 OXSR1 P2RX5 P2RY8 PA2G4 PABIR2 PABPC1 PACSIN2 PAEP PAFAH2 PAG1 PAK2 PALM2AKAP2 PAM PARD6G PARP12 PARP8 PARPBP PATJ PATL2 PAWR PAXIP1 PBK PBX3 PBX4 PBXIP1 PCBD2 PCCA PCED1B PCLAF PCMTD1 PCNA PCNT PCNX1 PDCD1 PDCD4 PDE3B PDE4A PDE4D PDE7B PDE8A PDE9A PDGFD PDIA6 PDLIM7 PDS5B PDSS1 PECAM1 PELI1 PELI2 PERP PEX14 PFKFB3 PFN1 PGAM1 PGAP1 PGP PHACTR2 PHEX PHF19 PHKB PHLPP1 PHTF1 PHTF2 PHYKPL PI4K2B PICALM PIF1 PIK3AP1 PIK3CB PIK3CD PIK3IP1 PIK3R1 PIK3R3 PIK3R5 PIK3R6 PIKFYVE PILRB PIM2 PIP4K2A PIP5K1B PITPNC1 PITPNM2 PKIA PKM PKNOX1 PKP4 PLAC8 PLAGL1 PLCB1 PLCG2 PLCH2 PLCL1 PLCL2 PLCXD2 PLEK PLEKHA2 PLEKHA7 PLEKHG1 PLEKHG3 PLK4 PLPP1 PLXDC1 PLXNA4 PLXNC1 PLXND1 PNPT1 POC1A POLA1 POLA2 POLD1 POLD3 POLE POLE2 POLH POLQ PON2 POU2F2 PPARG PPFIBP1 PPIH PPM1D PPM1G PPM1L PPP1CB PPP1R16B PPP1R9A PPP2R2B PPP2R5C PPP3CA PRC1 PRDM1 PRDM2 PRELID2 PREX1 PRF1 PRIM1 PRIM2 PRKACB PRKAG2 PRKCA PRKCB PRKCE PRKD3 PRKDC PRKN PRKX PRMT2 PRMT7 PRORP PRPSAP1 PRR11 PRR5 PRR5L PRRC1 PRSS23 PSMA1 PSTPIP2 PTCH1 PTER PTGDR PTGER4 PTK2B PTMA PTP4A2 PTPN1 PTPN11 PTPN12 PTPN13 PTPN18 PTPN22 PTPN7 PTPRA PTPRC PTPRJ PTPRM PXK PXN PYHIN1 PZP QKI QTMAN R3HCC1L R3HDM1 RAB10 RAB11FIP1 RAB27A RAB30 RAB37 RAB3GAP1 RAB5IF RABGAP1L RACGAP1 RAD18 RAD21 RAD51 RAD51AP1 RAD51C RAD54B RAD54L RAI1 RALA RALY RANBP17 RANBP9 RAP1A RAP1GAP2 RAP1GDS1 RAP2A RAPGEF1 RAPGEF5 RAPGEF6 RASA1 RASA3 RASGRF2 RASGRP2 RASSF2 RASSF3 RASSF8 RB1 RBBP4 RBBP7 RBBP8 RBL1 RBL2 RBM15 RBMS1 RBPJ RCAN3 RCBTB1 RCBTB2 RCC2 RDX RECQL4 RELB RERE RETREG1 REXO5 RFC1 RFC2 RFC3 RFC4 RFFL RFTN1 RFWD3 RFX2 RFX7 RGS1 RGS13 RGS2 RGS3 RGS9 RHBDD1 RHBDF2 RHEB RHOQ RIN3 RIPOR2 RMI1 RMND1 RNASET2 RNF130 RNF144A RNF149 RNF157 RNF19A RNGTT RORA RPTOR RRAS2 RRM1 RRM2 RTEL1 RTKN2 RTN3 RTTN RUNX1 RUNX2 RUNX3 RXRA RYBP S100PBP SACM1L SAE1 SAMD12 SAMD3 SAMD4A SAMHD1 SAMSN1 SAP130 SARAF SARDH SASS6 SBF2 SCAPER SCLT1 SCMH1 SCML4 SEC14L1 SEL1L3 SELL SEMA4D SEPTIN11 SEPTIN2 SEPTIN6 SEPTIN9 SERINC5 SERPINB6 SERPINB9 SERTAD2 SESN3 SESTD1 SETBP1 SETD1B SETD3 SFMBT1 SFMBT2 SFXN1 SFXN5 SGCD SGMS1 SGO1 SGO2 SGPP1 SGPP2 SGSM1 SH2D1B SH2D3C SH3BP5 SH3PXD2A SHCBP1 SHISAL2A SIAH1 SIK3 SIPA1L1 SIRPG SKA2 SKA3 SKAP1 SKAP2 SKI SKP2 SLA SLA2 SLAMF1 SLAMF6 SLAMF7 SLBP SLC12A6 SLC14A1 SLC15A4 SLC16A3 SLC1A4 SLC20A1 SLC20A2 SLC22A15 SLC24A3 SLC25A13 SLC25A40 SLC25A43 SLC2A13 SLC2A3 SLC30A6 SLC35F2 SLC37A1 SLC38A1 SLC39A10 SLC39A8 SLC3A2 SLC41A2 SLC43A3 SLC4A4 SLC4A8 SLC7A1 SLC7A5 SLC7A6 SLC9A7 SLC9A9 SLCO3A1 SLCO4C1 SLF1 SLF2 SLFN11 SLFN12L SLFN13 SMAD3 SMAP1 SMAP2 SMARCC2 SMC1A SMC2 SMC3 SMC4 SMC6 SMCHD1 SMS SMURF2 SMYD3 SNED1 SNRK SNTB1 SNX10 SNX14 SNX25 SNX9 SON SORL1 SOS2 SP140 SPAG1 SPAG5 SPATS2 SPATS2L SPC25 SPDL1 SPECC1 SPIDR SPIN1 SPIRE1 SPOCK2 SPON1 SPON2 SPRED2 SRGAP2 SRGAP2B SRGAP2C SRGAP3 SRPK1 SRPK2 SRSF10 SSBP2 SSBP3 SSH1 ST3GAL2 ST3GAL3 ST3GAL5 ST6GAL1 ST6GALNAC3 ST8SIA1 ST8SIA4 ST8SIA6 STAC STAG1 STAM STAMBPL1 STARD3NL STARD9 STAT5B STAU2 STIL STIMATE STK10 STK17A STK3 STK38 STK39 STMN1 STRBP STXBP4 STYK1 SUB1 SUGP2 SUPT16H SUPT3H SUSD1 SUSD6 SUZ12 SVIL SYK SYNE1 SYNE2 SYNJ1 SYNJ2 SYTL2 TAB2 TACC1 TACC3 TADA2A TAF15 TAFA1 TAFA2 TANC2 TANK TAOK2 TBC1D2B TBC1D31 TBC1D4 TBC1D8 TBCD TBL1XR1 TBX21 TBXAS1 TC2N TCF19 TCF20 TCF3 TCF4 TCF7 TCIRG1 TDP1 TDRD3 TEC TENT4A TENT5C TESK2 TESPA1 TET2 TET3 TFDP1 TFDP2 TFRC TGFB1 TGFBR1 TGFBR2 TGFBR3 THADA THEM4 THEMIS THOP1 TIAL1 TIAM1 TICRR TIGIT TIMELESS TLE4 TLK1 TM7SF3 TMED8 TMEM116 TMEM123 TMEM131L TMEM154 TMEM156 TMEM163 TMEM200A TMEM243 TMEM63A TMEM71 TMPO TNFAIP8 TNFRSF14 TNFRSF18 TNFRSF1B TNFRSF25 TNFRSF4 TNFRSF8 TNFRSF9 TNFSF8 TNIK TNIP1 TNIP3 TNPO2 TNS3 TOGARAM2 TOP2A TOP3A TOP6BL TOPBP1 TOX TOX2 TP53 TP53INP1 TP73 TPK1 TPR TPRG1 TPST2 TPX2 TRABD2A TRAF1 TRAF3 TRAF5 TRAT1 TRIM11 TRIM13 TRIM14 TRIM16 TRIM24 TRIM28 TRIM8 TRIO TROAP TRPC4AP TRPM2 TRPS1 TSC22D3 TSHZ1 TSHZ2 TSHZ3 TSPAN5 TSPOAP1 TTC38 TTC39C TTC7A TTF1 TTF2 TTK TTL TTLL5 TTN TTYH3 TUBA1B TUBB TUBGCP3 TULP4 TXK TXLNA TXNDC11 TYMP TYMS U2SURP UBA2 UBAP2 UBASH3A UBASH3B UBE2E3 UBE2F UBE2T UBL3 UBR5 UBR7 UCK2 UGP2 UHRF1 ULK4 UPP2 USP1 USP12 USP15 USP24 USP25 USP28 USP3 USP31 USP36 USP37 USP49 UST UTRN UXS1 VAV2 VAV3 VCL VDR VKORC1L1 VMP1 VOPP1 VPS26A VPS45 VPS54 VRK1 WDFY2 WDHD1 WDPCP WDR35 WDR41 WDR5 WDR62 WDR76 WDTC1 WEE1 WHRN WIPF1 WIPF3 WNK1 WRN WWOX WWP1 XAF1 XPO1 XRCC2 XXYLT1 XYLT1 YBX3 YEATS2 YES1 YPEL1 YPEL2 YWHAH ZAP70 ZBTB16 ZBTB38 ZBTB46 ZC2HC1A ZC3H12C ZC3H12D ZC3H7A ZC3HAV1 ZCCHC14 ZCCHC8 ZCCHC9 ZDBF2 ZDHHC13 ZDHHC14 ZDHHC20 ZDHHC21 ZEB1 ZEB2 ZFHX3 ZFP91 ZFPM1 ZFYVE28 ZGRF1 ZMIZ1 ZMIZ2 ZNF100 ZNF280C ZNF292 ZNF365 ZNF367 ZNF438 ZNF519 ZNF609 ZNF652 ZNF683 ZNF710 ZNF75D ZNF827 ZNF83 ZNF831 ZNF850 ZNF90 ZNRF1 ZNRF2 ZNRF3 ZRANB3 ZSWIM5 ZWILCH
Column: mmc10.xlsx-Sheet1-Unnamed_1
Caption: Supplementary Table S10

Genes (1598): A2M ABCA1 ABCC4 ABCC5 ABCG1 ABHD12 ABI1 ABLIM3 ABR ABTB3 ACACA ACER3 ACOT11 ACOT9 ACSL1 ACSL3 ACTN1 ACTR3C ACVR2A ACYP2 ADA2 ADAM19 ADAM28 ADAM8 ADAM9 ADAMDEC1 ADAMTS14 ADAP2 ADARB1 ADCY3 ADGRB3 ADGRE2 ADGRG5 ADGRG6 ADK ADTRP AFDN AFF1 AFF3 AFF4 AGAP1 AGAP3 AGO2 AGO3 AGPAT4 AGPS AGTPBP1 AHR AKAP13 AKAP9 AKR1A1 AKT1S1 AKT3 ALCAM ALDH1A1 ALDH2 ALG13 ALOX5 ALPK1 AMPD2 AMPD3 AMZ1 ANAPC10 ANAPC7 ANGEL1 ANK2 ANK3 ANKH ANKRD11 ANKRD12 ANKRD22 ANKRD28 ANKRD36B ANKRD44 ANKS1A ANO10 ANOS1 ANPEP ANTXR1 ANXA2 ANXA4 AOAH AP1B1 AP2A2 APAF1 APBA1 APBB1IP APBB3 APOC1 APOE APOL3 APPL2 AQP9 ARAP1 ARAP2 ARF1 ARFGAP3 ARHGAP10 ARHGAP15 ARHGAP17 ARHGAP18 ARHGAP21 ARHGAP22 ARHGAP24 ARHGAP25 ARHGAP26 ARHGAP31 ARHGAP42 ARHGAP6 ARHGDIB ARHGEF10L ARHGEF11 ARHGEF18 ARHGEF3 ARHGEF7 ARID3B ARID5B ARIH1 ARL4C ARL5A ARL8B ARMC9 ARRB1 ARRB2 ARRDC3 ASAH1 ASAP1 ATAD2B ATG7 ATM ATOX1 ATP10D ATP13A2 ATP13A3 ATP1B3 ATP2B1 ATP2C1 ATP6V0A1 ATP6V0D2 ATP6V1B2 ATP6V1C1 ATP6V1H ATP8B4 ATP9B ATXN3 AVPI1 AXL AZIN1 AZIN2 B2M B3GNT2 B3GNT5 B4GALT1 B4GALT5 BACH1 BANP BASP1 BAZ1A BBS5 BBS9 BBX BCAR3 BCAT1 BCL2 BCL2L1 BCL2L11 BCL6 BEAN1 BID BIN1 BIRC3 BLNK BLOC1S2 BMAL2 BMP2K BNC2 BNIP3L BORCS5 BTN2A2 C19orf12 C1QB C1orf21 C2CD2 C3 C5AR1 CABLES1 CACNA1D CADM1 CAMK1D CAMK2D CAPS2 CAPZB CARD11 CASK CASP9 CBFA2T3 CBLB CCDC102B CCDC125 CCDC170 CCDC69 CCDC88A CCDC88C CCL18 CCL4L2 CCND1 CCSER2 CD109 CD14 CD163 CD163L1 CD200R1 CD22 CD274 CD276 CD300A CD300E CD36 CD38 CD40 CD44 CD55 CD58 CD69 CD72 CD74 CD80 CD83 CD84 CD86 CD9 CD93 CDC42SE2 CDCP1 CDH23 CDR2 CDS2 CDYL CELF2 CELF6 CEMIP2 CENPP CEP170 CEPT1 CERK CERS6 CERT1 CFLAR CGAS CHD1 CHD2 CHD9 CHI3L1 CHIT1 CHMP1B CHST11 CHST15 CHSY1 CIITA CKLF CLCN5 CLDN1 CLEC12A CLEC2B CLEC5A CLEC7A CLIC2 CLIP4 CLK1 CLN8 CLYBL CMIP CMKLR1 CNIH3 CNOT4 CNTLN COG5 COL27A1 COLEC12 COPA CORO1C CORO2A COTL1 COXFA4L3 CPEB2 CPEB4 CPED1 CPLANE1 CPM CPPED1 CPVL CR1 CR1L CREB5 CREBL2 CREM CRIM1 CRYBG1 CSF1 CSF1R CSF2RA CSF2RB CSF3R CSGALNACT1 CSNK2A1 CSTB CTNNB1 CTNNBL1 CTNND1 CTSB CTSC CTSD CTSH CTSL CTSS CTSZ CTTNBP2 CTTNBP2NL CUEDC1 CUL1 CUX1 CXCL10 CXCL12 CXCL2 CXCL3 CXCL8 CXCL9 CXorf38 CYBB CYFIP1 CYFIP2 CYP27A1 CYRIA CYRIB CYSLTR1 CYSLTR2 CYSTM1 CYTH1 CYTH3 CYTH4 CYTIP DAAM1 DAB2 DAGLB DAPP1 DCAF6 DCSTAMP DDHD1 DDI2 DDX24 DDX46 DEF6 DENND1B DENND2B DENND2D DENND3 DENND4C DENND5A DENND5B DEPTOR DGKD DHRS3 DHRS9 DHX34 DIAPH1 DICER1 DIP2B DIP2C DIPK1A DISC1 DISP1 DLEU7 DMD DMXL1 DMXL2 DNAAF9 DNAH14 DNAJC5 DNAJC5B DNM2 DOCK10 DOCK2 DOCK3 DOCK4 DOCK5 DOCK9 DOK5 DOP1A DOP1B DPEP2 DPYD DRAM1 DRAM2 DRC8 DSE DST DTNA DTNB DTNBP1 DUS2 DUSP6 DYRK4 DYSF ECE1 EDA EDEM1 EEIG2 EEPD1 EHD4 EIF2AK3 EIF4A1 EIF4G2 ELL ELL2 ELMO1 EMB EMD EMILIN2 EML1 EMP2 EMP3 ENO1 ENO2 ENPP2 ENTPD1 EPAS1 EPB41L1 EPB41L2 EPB41L3 EPDR1 EPS15 EPS8 EPSTI1 ERGIC1 ERICH1 ERN1 ERO1A ESR1 ESYT2 ETF1 ETS2 ETV3 ETV5 ETV6 EVI5 EXOC6B EXT1 EYA2 EYA3 EZH2 EZR F13A1 FAF1 FAM107B FAM110B FAM117B FAM135A FAM149A FAM168A FAM20A FAM20C FAM241A FARP1 FARP2 FBXL5 FBXO34 FBXW8 FCGBP FCGR2A FCGRT FCHO2 FCHSD2 FCN1 FDX1 FER FERRY3 FEZ2 FGD2 FGD4 FGD5 FGD6 FGFR1 FGGY FGL2 FGR FHIT FIG4 FILIP1L FKBP5 FLI1 FLNA FLNB FLOT1 FLVCR2 FMN1 FMNL1 FMNL2 FMNL3 FN1 FNBP1 FNDC3B FNIP2 FOXK2 FOXN3 FOXO1 FOXO3 FOXP1 FPR3 FRMD4A FRMD4B FRRS1 FRY FTCDNL1 FTH1 FTL FUCA1 FYB1 FYN G0S2 G3BP1 GAB2 GABARAPL1 GABBR1 GADD45B GALM GALNT10 GAPDH GAREM1 GARNL3 GAS2L3 GAS6 GBE1 GBP1 GBP2 GBP4 GBP5 GCH1 GCLC GCNT2 GFRA2 GGA3 GIMAP5 GIMAP8 GK GLCCI1 GLIPR2 GLS GLT1D1 GLUL GM2A GNA12 GNA13 GNA15 GNB4 GNG2 GNG7 GOLIM4 GON4L GPAT3 GPAT4 GPCPD1 GPD2 GPNMB GPR132 GPR137B GPR155 GPR183 GPRIN3 GRAMD1A GRAMD1B GRAMD4 GRB2 GRIPAP1 GRK5 GSAP GSDME GSE1 GSK3B GSN GTF2F2 GTF2IRD1 GTPBP1 GUK1 GZF1 H2AC6 H3-3A HAPLN3 HAVCR2 HBEGF HCK HDAC9 HECTD2 HELB HELZ2 HERC1 HERC5 HERPUD1 HEXA HIF1A HIVEP1 HIVEP2 HIVEP3 HK1 HK2 HLA-DPA1 HLA-DPB1 HLA-DQA1 HLA-DQB1 HLA-DRA HLA-DRB1 HLA-DRB5 HMOX1 HNMT HNRNPC HNRNPU HPCAL1 HPGDS HPS4 HPSE HRH1 HS2ST1 HS3ST1 HS3ST2 HSD17B14 HSPA9 HSPD1 HTRA1 HTRA4 ICAM1 ICE2 ID2 IFI30 IFI44L IFIH1 IFIT3 IFNGR2 IFNLR1 IGF1 IGF2R IGSF21 IKBKE IKZF1 IL10RA IL13RA1 IL15 IL15RA IL17RA IL18 IL1B IL1RAP IL21R IL2RA IL3RA IL4I1 IL6ST IL7 IL7R INPP4A INPP5A INPP5B INPP5D INSIG1 IPCEF1 IQGAP2 IQSEC1 IRAK2 IRAK3 IRF2 IRS2 ITGA4 ITGA5 ITGA9 ITGAD ITGAL ITGAX ITGB1 ITGB3 ITM2B ITPR1 ITPR2 ITPRIP ITSN1 IVNS1ABP IWS1 JAK2 JAK3 JAKMIP2 JAML JARID2 JAZF1 KCNAB2 KCNE1 KCNIP1 KCNJ5 KCNK13 KCNMA1 KCNQ1 KCNQ3 KCTD20 KDM1B KDM4B KDM6B KDM7A KHDRBS2 KIAA0513 KIAA0825 KIAA0930 KIF16B KIF1B KIF26B KIFC3 KLF12 KLHL6 KMO KMT2C KPNB1 KSR1 KYNU L3MBTL4 LAP3 LAPTM5 LAT2 LCP2 LDHA LDLRAD3 LDLRAD4 LFNG LGALS3 LGMN LHFPL2 LILRB1 LILRB2 LILRB5 LIMD1 LIMK2 LIMS1 LINC02798 LIPA LMO7 LMTK1 LNPEP LONRF3 LPAR5 LPAR6 LPCAT1 LPCAT2 LPIN1 LRCH1 LRMDA LRP1 LRPAP1 LRRFIP1 LRRFIP2 LRRK1 LRRK2 LSS LTA4H LTBP2 LY75 LY86 LYN LYPLAL1 LYST LYZ MACC1 MACROH2A1 MADD MAEA MAF MAFB MALT1 MAMDC2 MAML2 MAML3 MAMLD1 MAN1A1 MAN1C1 MAN2B1 MANBA MAP2K1 MAP2K3 MAP2K4 MAP3K1 MAP3K2 MAP3K20 MAP3K5 MAP3K8 MAP4K4 MAP7 MAPK6 MAPK8 MAPKAP1 MAPRE2 MARCKS MARCO MAST2 MAT2A MAX MB21D2 MBNL1 MBNL2 MBOAT1 MBP MCC MCOLN1 MCOLN2 MCOLN3 MCTP1 MDFIC ME1 ME2 ME3 MED13L MEF2A MEF2C MEF2D MEFV MEGF9 MEIKIN MERTK METRNL METTL15 MFHAS1 MFSD12 MGAT1 MGAT4A MGAT5 MGLL MGST3 MICAL2 MICOS10 MICU2 MILR1 MIMS1 MINDY3 MITF MKLN1 MLLT6 MMP12 MMP14 MMP19 MMP9 MNMIP1 MOB3B MPEG1 MPHOSPH8 MPP1 MPP7 MRC1 MRC2 MREG MROH1 MS4A4A MS4A4E MS4A6A MS4A7 MSI2 MSR1 MTAP MTCH1 MTHFD1L MTSS1 MTUS1 MVB12B MXD1 MXI1 MYCBP2 MYO10 MYO1D MYO1E MYO1F MYO1G MYO5A MYO9B MYOF N4BP1 N4BP2L1 N4BP2L2 NAAA NAALADL2 NABP1 NACC2 NADK NAIP NAMPT NAPA NAV2 NBEA NBN NBPF1 NCEH1 NCF2 NCK1 NCKAP5 NCOA1 NDEL1 NDRG1 NEDD4L NEDD9 NEK6 NETO2 NEU3 NFAM1 NFAT5 NFATC1 NFATC2 NFATC3 NFE2L2 NFE2L3 NFIA NFIL3 NFKB1 NFKB2 NFKBID NGLY1 NHSL1 NIBAN1 NIBAN2 NIN NIPA2 NIPAL2 NLN NLRC4 NLRC5 NOD1 NOTCH2 NOTCH2NLC NPAS3 NPC1 NPIPB4 NPIPB5 NPL NR1H3 NR3C2 NR4A2 NR4A3 NRG1 NRP1 NRP2 NSMCE2 NSUN7 NUAK1 NUB1 NUDT3 NUMB NUP153 NUP98 NUPR1 OGFRL1 OLFML2B OLR1 OPTN OSBPL1A OSBPL6 OSBPL8 OSM OTUD1 OTULINL OXSR1 P2RX1 P2RX7 P2RY12 P2RY14 P2RY8 P3H2 P4HA1 PABPC4 PADI2 PAEP PALD1 PALM2AKAP2 PAM PAPOLG PAPSS2 PARP11 PARP14 PARP15 PARP8 PARVB PASK PBRM1 PBX3 PCED1B PCNX1 PCNX2 PCNX4 PCSK5 PDCD1LG2 PDE3B PDE4A PDE4DIP PDE7A PDE8A PDGFB PDGFC PDIA3 PDLIM5 PDXK PEAK1 PELI2 PER3 PEX14 PFKFB3 PGBD5 PGK1 PHACTR1 PHC2 PHF21A PHTF2 PIAS1 PICALM PID1 PIK3R3 PIK3R6 PILRA PIP5K1A PITPNB PKD2L1 PKM PLA2G15 PLA2G2D PLA2G4A PLA2G4C PLA2G7 PLAC8 PLAGL1 PLAUR PLCB1 PLCL1 PLD1 PLD3 PLEK PLEKHA1 PLEKHB2 PLEKHG2 PLEKHG3 PLEKHG5 PLEKHO1 PLIN2 PLPP3 PLSCR1 PLXDC1 PLXDC2 PLXNA1 PMP22 PNPLA3 POGLUT1 POR POU2F2 PPA1 PPARD PPARG PPARGC1B PPM1L PPP1CB PPP1R16B PPP1R21 PPP2R5C PRAG1 PRAM1 PRCP PRDM1 PREX1 PRH1 PRKACB PRKAG2 PRKCA PRKCB PRKCD PRKCE PRKCH PRKN PRMT9 PRR5 PRR5L PRUNE2 PSAP PSD3 PSME2 PSTPIP2 PTAFR PTBP3 PTCH2 PTGDS PTK2B PTPN1 PTPN2 PTPRC PTPRE PTPRF PTPRJ PTPRM R3HCC1L RAB12 RAB1A RAB20 RAB31 RAB39A RAB7B RAB8B RABGEF1 RAC1 RAD51B RALA RALGDS RANBP2 RAP1GAP2 RAP2B RAPGEF1 RAPGEF2 RAPGEF6 RAPH1 RARRES1 RASA3 RASAL2 RASGEF1B RASGRP1 RASGRP3 RASSF3 RASSF4 RASSF5 RBM47 RBPJ RCC2 RCOR1 RCSD1 RDX REL RELB RERE REV3L RFTN1 RFX2 RFX7 RGCC RGL1 RGS1 RGS12 RGS2 RHEB RHOBTB1 RHOU RIC1 RIGI RILPL2 RIN3 RIOK3 RIPK2 RIPOR2 RLF RMDN3 RNASEH2B RNF115 RNF13 RNF130 RNF144B RNF145 RNF149 RNF150 RNF19B RNLS RNMT RTN1 RUBCN RUBCNL RUFY3 RUNX1 RUNX2 RXRA RYBP RYR1 S100Z SAFB2 SAMD4A SAMD9 SAMD9L SAMHD1 SAMSN1 SAMTOR SASH1 SATB1 SCARB1 SCARB2 SCCPDH SCD SCLT1 SCP2 SCPEP1 SDC2 SDCBP SDK2 SDS SELENOP SELENOS SEMA3A SEMA3C SEMA4A SEMA4B SEMA4D SENP7 SEPTIN11 SEPTIN6 SEPTIN9 SERINC5 SERPINB9 SERPING1 SESN1 SESN2 SETBP1 SETDB2 SFMBT2 SGK1 SGK3 SGMS1 SGPL1 SGTB SH2B2 SH2B3 SH2D3C SH3BGRL SH3BP2 SH3BP5 SH3KBP1 SH3PXD2A SH3PXD2B SH3RF1 SH3RF3 SH3TC1 SHB SHISAL2A SIAH2 SIK2 SIK3 SIPA1L1 SIPA1L3 SIRPB1 SIRPB2 SIRPD SKI SLAMF7 SLAMF8 SLC11A1 SLC12A7 SLC16A10 SLC16A3 SLC16A6 SLC16A7 SLC17A5 SLC18B1 SLC19A2 SLC1A3 SLC1A4 SLC20A1 SLC22A15 SLC22A23 SLC23A2 SLC24A4 SLC25A19 SLC25A24 SLC25A37 SLC26A11 SLC27A1 SLC29A3 SLC2A3 SLC2A5 SLC2A6 SLC2A9 SLC30A4 SLC30A7 SLC31A1 SLC36A1 SLC38A6 SLC39A11 SLC39A8 SLC40A1 SLC41A2 SLC43A2 SLC44A2 SLC45A4 SLC47A1 SLC49A4 SLC4A7 SLC4A8 SLC7A5 SLC7A8 SLC8A1 SLC9A7 SLC9A9 SLCO2B1 SLCO3A1 SLFN5 SMAD3 SMAD7 SMAP2 SMC6 SMCO4 SMG9 SMS SMURF2 SNAPC1 SNCA SNTB1 SNX24 SNX29 SNX30 SNX6 SNX8 SNX9 SOAT1 SOCS6 SOD2 SORL1 SOS1 SOX5 SP100 SP110 SP140 SPAG9 SPARCL1 SPART SPATA13 SPATA7 SPATS2 SPATS2L SPECC1 SPI1 SPIRE1 SPN SPOCK1 SPP1 SPPL2A SPRED1 SPSB1 SPTAN1 SPTLC3 SRA1 SREK1 SRGAP1 SRGAP2 SRGAP2B SRGAP2C SRGAP3 SRGN SSBP2 SSH1 SSH2 ST18 ST3GAL1 ST3GAL5 ST3GAL6 ST6GAL1 ST6GALNAC3 ST8SIA4 STAB1 STAMBPL1 STARD13 STARD8 STAT1 STAT4 STIM2 STK17B STK3 STK32B STK38L STON2 STOX2 STRBP STX4 STX7 SUGP2 SULF2 SULT1C2 SUSD1 SUSD6 SV2B SVIL SYAP1 SYNE3 SYTL3 TAF4B TAGAP TAMALIN TANC1 TANC2 TANGO6 TANK TAP1 TAP2 TAPBP TASOR2 TATDN2 TBC1D12 TBC1D14 TBC1D2 TBC1D2B TBC1D30 TBC1D4 TBC1D8 TBC1D9 TBL1X TBXAS1 TCF12 TCF4 TCF7L1 TCF7L2 TDP2 TENM4 TENT4B TESK2 TET2 TEX2 TFDP1 TFEC TFRC TGFB1 TGFB2 TGFBI TGFBR1 TGIF1 TGM2 THEMIS2 THRB TIMP1 TJP2 TLE4 TLK1 TLR2 TLR4 TLR5 TM4SF19 TM6SF1 TMCC1 TMCC3 TMED8 TMEM117 TMEM131L TMEM135 TMEM140 TMEM144 TMEM154 TMEM156 TMEM163 TMEM170B TMEM176B TMEM26 TMEM71 TMTC2 TNFAIP2 TNFAIP8 TNFRSF10B TNFRSF11A TNFRSF1B TNFRSF21 TNFSF10 TNFSF13B TNIP1 TNPO1 TNRC18 TNS1 TNS3 TOM1 TOM1L2 TOR3A TPD52 TPK1 TPM4 TPRG1 TRAF1 TRAF2 TRAF3 TRAF5 TRAFD1 TRAK1 TRANK1 TREM1 TRERF1 TRIM14 TRIO TRPM2 TSPYL2 TTC19 TTC28 TTC39C TTC7B TTYH2 TTYH3 TUBGCP2 TULP4 TUT4 TVP23A TXNDC16 TXNRD1 TYMP TYW1B UBA6 UBAP1 UBASH3B UBE2D1 UBE2D3 UBE2E1 UBE2E2 UBE2H UBL3 UBXN2B UGCG UGP2 UHRF2 UNC13B UPP1 USP12 USP24 USP25 USP3 USP36 USP37 USP53 USP6NL UST UTRN UVRAG VAC14 VASH1 VAV2 VAV3 VCAM1 VCAN VCL VDR VEGFA VENTX VIM VMP1 VOPP1 VPS26A VPS37B VPS8 VRK2 VSIR WARS1 WASHC2A WDFY2 WDFY3 WDFY4 WDR7 WHRN WIPF1 WIPF3 WIPI1 WIPI2 WLS WTAP WWC2 WWOX WWP1 XAF1 XKR6 XPNPEP1 XRN1 XYLT1 YBX3 YPEL5 YTHDF3 YWHAE YWHAH ZBTB1 ZBTB18 ZBTB46 ZBTB7C ZC3H12C ZC3HAV1 ZCCHC2 ZDHHC14 ZDHHC20 ZEB1 ZEB2 ZFHX3 ZFYVE16 ZFYVE26 ZHX2 ZHX3 ZMIZ1 ZMIZ2 ZMYM2 ZNF10 ZNF141 ZNF267 ZNF277 ZNF331 ZNF410 ZNF43 ZNF438 ZNF589 ZNF618 ZNF710 ZNF804A ZNG1B ZNRF2 ZSWIM6
Column: mmc11.xlsx-Sheet1-Unnamed_1
Caption: Supplementary Table S11

Genes (30): APOBEC3G CCL4 CCL5 CD27 CD44 CD74 CD81 CLDND1 CMC1 CST7 DTHD1 EOMES GIMAP4 GIMAP7 GZMA GZMH GZMK GZMM HLA-DPA1 HLA-DPB1 HLA-DRB1 ITM2A ITM2C KLF2 KLRG1 NKG7 PLEK SAMD3 SH2D1A TRAT1
Column: mmc5.xlsx-Sheet1-Unnamed_1
Caption: Supplementary Table S5

Genes (28): ACP5 ADGRG1 AHI1 AKAP5 CCL3 CD38 CTLA4 CXCL13 DUSP4 ENTPD1 EPSTI1 GNLY GZMB HAVCR2 HLA-DRB1 IFI6 IFNG LAG3 LAYN MYO7A NDFIP2 PDCD1 PTMS RBPJ SRGAP3 TIGIT TNFRSF18 TYMP
Column: mmc5.xlsx-Sheet1-Unnamed_2
Caption: Supplementary Table S5

Genes (26): BATF CARD16 CTLA4 CTSC DNPH1 FANK1 FOXP3 GADD45A GBP2 GLRX HLA-DQA1 HLA-DRB1 IKZF2 IL1R1 IL1R2 IL2RA IL32 LAIR2 LAYN RTKN2 TIGIT TNFRSF18 TNFRSF1B TNFRSF4 TNFRSF9 TYMP
Column: mmc5.xlsx-Sheet1-Unnamed_3
Caption: Supplementary Table S5

Genes (25): CCND2 CCNE1 CD44 CXCR4 E2F3 EDN1 EZH2 FGF18 FGFR1 FYN HEY1 ITGAV JAG1 JAG2 MMP9 NOTCH1 PDGFA PTK2 SPP1 STC1 TNFAIP6 TYMP VAV2 VCAN VEGFA
Column: mmc5.xlsx-Sheet1-Unnamed_4
Caption: Supplementary Table S5

Genes (15): CCL5 CCR7 CD40 CD86 CXCL10 CXCL11 CXCL9 IDO1 IL1A IL1B IL6 IRF1 IRF5 KYNU TNF
Column: mmc5.xlsx-Sheet1-Unnamed_6
Caption: Supplementary Table S5

Genes (34): CCL13 CCL17 CCL18 CCL20 CCL22 CCL24 CCL4 CD276 CLEC7A CTSA CTSB CTSC CTSD EGF FASLG FN1 IL4R IRF4 LYVE1 MMP14 MMP19 MMP9 MSR1 TGFB1 TGFB2 TGFB3 TNFSF12 TNFSF8 VEGFA VEGFB VEGFC VEGFD VTCN1 WNT7B
Column: mmc5.xlsx-Sheet1-Unnamed_7
Caption: Supplementary Table S5

Genes (9): BCL3 FCN1 NR4A1 RXRA S100A12 S100A8 S100A9 TCF25 VCAN
Column: mmc5.xlsx-Sheet1-Unnamed_8
Caption: Supplementary Table S5

Paper: PMC10618708 (part 2 of 2)
